Source: Rummagene, which extracts columns of genes from supplementary tables. Genes are given as human symbols even where the study used another organism, and not in the table's order.

Genes (7): GAR1, PWP2, RBM28, SNU13, UTP15, UTP4, WDR43
Column: pntd.0008915.s018.xlsx-Figure_3-Unnamed_1
Caption: Numbers used in figures.(XLSX)  Click here for additional data file

Genes (14): EXO1, LIG1, MLH1, MSH2, MSH6, PCNA, PMS2, POLD1, POLD2, POLD3, RFC1, RPA1, RPA2, RPA3
Column: pntd.0008915.s018.xlsx-Figure_S10-Unnamed_1
Caption: Numbers used in figures.(XLSX)  Click here for additional data file

Genes (70): ATP5ME, ATP5MF, ATP5PF, COX10, COX11, COX15, COX17, COX5B, COX6A1, COX6B1, COX6C, COX7A1, COX7C, COXFA4, MT-ATP6, MT-ATP8, MT-CO1, MT-CO2, MT-CO3, MT-CYB, MT-ND1, MT-ND2, MT-ND3, MT-ND4, MT-ND4L, MT-ND5, MT-ND6, NDUFA1, NDUFA10, NDUFA11, NDUFA12, NDUFA13, NDUFA2, NDUFA5, NDUFA6, NDUFA7, NDUFA8, NDUFA9, NDUFAB1, NDUFB1, NDUFB10, NDUFB11, NDUFB2, NDUFB3, NDUFB4, NDUFB5, NDUFB6, NDUFB8, NDUFB9, NDUFC2, NDUFS1, NDUFS2, NDUFS3, NDUFS4, NDUFS5, NDUFS6, NDUFS7, NDUFS8, NDUFV1, NDUFV2, SDHA, SDHB, SDHC, SDHD, UQCR10, UQCRB, UQCRC2, UQCRFS1, UQCRH, UQCRQ
Column: pntd.0008915.s018.xlsx-Figure_S12-Unnamed_1
Caption: Numbers used in figures.(XLSX)  Click here for additional data file

Genes (5): ALAS2, NRF1, TFAM, TFB1M, TFB2M
Column: pntd.0008915.s018.xlsx-Figure_S14-Unnamed_1
Caption: Numbers used in figures.(XLSX)  Click here for additional data file

Paper: PMC7815146
